Paper: PMC11267518
Gene lists read by software from the paper's tables and supplementary files (Rummagene). Names were converted to human gene symbols, whatever the organism studied; row order is not kept.

Column: mmc1.pdf-1-Gene; mmc4.pdf-53-Gene
Genes (10): CFTR, POLG, TPMT, F5, CYP2C9, DPYD, SLCO1B1, IFNL3, CYP2C19, VKORC1

Column: mmc2.xlsx-A_Test_Outcomes-Gene_Symbol
Genes (494): NRAS, SLC5A6, CAD, COL4A1, NR4A2, TET3, PALB2, KIF21A, MECP2, ASL, SPINK5, UBR1, TUBB2B, ACADM, PDE4D, GNAS, ATR, FGFR1, BCOR, WNT10A, OCRL, POLR3B, QRICH1, CDKN2A, PUM1, GRIN2A, POLD1, DEPDC5, KAT6B, RAF1, ADNP, GNAI3, PHEX, ORC1, POU3F3, BCL11A, TAF1, VWF, SOS1, SLC16A2, COL4A5, SDHA, FLVCR1, FARS2, HOXB13, PACS1, POGZ, NEB, SLC2A1, NOD2, AIP, PAX8, WNT5A, EXT1, DHPS, MAP1B, SPEN, ATP1A3, DYSF, NR2F1, FOXG1, PPP2R1A, GNAO1, CACNA1C, THRA, KDM5C, SZT2, PKD2, ACVR1, AMMECR1, MAPK8IP3, GJB2, PLEKHG2, CACNA1A, FLNA, PRKAR1A, MFN2, NEXMIF, NOTCH1, HUWE1, RELN, SETX, STAT1, HESX1, PLP1, MRPL39, GNPTAB, RP1, TNFRSF11B, TUBB, PAX7, PCSK1, HDAC8, ALAS2, CNGA3, SLC17A8, SUOX, NFIB, CHD8, PMM2, SCN8A, FRMPD4, KRT1, TUBA1A, DMD, PHF6, DST, WFS1, G6PD, TP53, HEXA, DYNC1H1, HSD17B4, DDR2, PIGU, CDKL5, HARS1, IGBP1, SHANK3, H1-4, ASAH1, TBCD, SQSTM1, DYRK1A, SPINT2, TRAF7, CFTR, IGHMBP2, TIMMDC1, ADAM9, ABCG8, SGSH, HBB, ANKRD11, FGG, KMT5B, PREPL, COL1A2, NLGN3, ATN1, WRN, TNFRSF1A, TTR, FOXP1, MED12L, RRM2B, NF1, CREBBP, GATAD2B, GRIN1, MEFV, ASXL1, FUS, NFIX, RNASET2, SCN2A, DHTKD1, MBL2, SCN4A, PLCB4, TANC2, MERTK, SMARCC2, RAD21, HCFC1, FANCD2, QDPR, FH, GRIN2B, NBEA, BRWD3, SPECC1L, ABCA4, ASH1L, SPTBN4, CDH1, KANSL1, PTCHD1, PLK4, ACAN, COMP, TTN, CHD7, MID1, ENG, F8, KISS1R, SHH, TP63, CNNM2, ZNF462, OPA1, KCNQ1, MED13, IFT140, SLC6A17, PDHA1, SCN1B, TGFB3, ABCD1, VPS13B, KDM1A, PHKA2, RYR1, AGMO, TYR, SYNGAP1, RLIM, BGN, PPP1CB, SOD1, SETBP1, GARS1, HIKESHI, PRG4, EP300, FAH, PTEN, ASXL2, BRCA2, CACNA1E, PIK3CA, ATM, TPP1, GCH1, NOTCH2, DDX41, PAK1, ABCC8, RNASEH2B, ZEB2, USP9X, CHEK2, CAPN3, RASA1, MYLK, TRIO, ACTG2, CSNK2A1, SCN3A, NCAPG2, SMC1A, BRAF, BACH2, AHDC1, ATP1A1, WDR62, SYT1, SERPINC1, COL2A1, RECQL4, MBTPS1, ARX, STAG2, CHRNA2, KCNQ2, RPE65, SCN5A, STAT5B, ROGDI, OTX2, MYO7A, SPG11, ARID1A, SRCAP, SALL1, TUBB4A, HNRNPU, TSC1, RIMS1, CYFIP2, NPHS2, MAGEL2, EXT2, PRDM16, MMACHC, SOX6, NSD2, UBE3B, WDR11, CASK, FBXW11, DICER1, ACTB, ATAD3A, RAC1, SURF1, IFT172, FBN1, ZFHX4, KDM6B, ALPL, DEGS1, CTBP1, EFTUD2, DLD, EBF3, TSHZ1, GPKOW, POLG, TK2, SYNE1, DSP, HRAS, KCNK9, ALDOB, CDKN1C, DISP1, COL6A3, WAC, F2, NR2F2, PROC, PRSS12, TSEN54, SUFU, COL11A1, KIF11, EZH2, ACTA1, NFIA, SPTB, FKBP10, NIPBL, IGF2, PRDM12, PYCR2, ABCB4, OFD1, ALG1, PBX1, TNFRSF13B, JAG1, F5, PRPS1, EXOSC3, HIVEP2, TUBB2A, TRRAP, COL6A1, STXBP1, FOXC1, ZC4H2, SMG7, YWHAG, PLEC, KCNH1, PYROXD1, TRAPPC6B, DPM1, TFAP2A, SETD1A, STEEP1, GJB1, PKHD1, ACAD9, LAMC3, LAMA2, APC, SOS2, GRIA2, SOX9, POLG2, USP7, ABCB11, CACNA1G, FAS, SYP, AGO2, SMPD1, PPP1R12A, MAFB, SBDS, AR, AP1S1, PTPN11, MTOR, SLC45A2, ATXN7, F11, PIEZO2, DKC1, PTCH1, ADAMTS2, KMT2B, SLC22A5, ADAMTS17, PPT1, CTNNB1, KCNH2, GAN, PKD1, FLG, BPTF, CYB5R3, FBN2, KMT2A, DIAPH3, SLC6A1, SATB2, AMER1, SOX2, LRPPRC, ASXL3, NUP93, CIC, MIB1, OXCT1, GALT, WDR26, PKP2, ITPR1, GFAP, ATP6AP1, SMCHD1, SMARCA4, POMK, PIGO, SLC6A8, COL6A2, KAT6A, NAA15, TNXB, CAMK2B, PLA2G6, USH2A, OTC, SPTA1, TUBB3, CHRNE, DDX3X, RBM8A, NPC1, MT-CYB, CACNA1D, SMC3, SCN9A, TSC2, MYMK, XPC, MED13L, ECEL1, DPF2, DMPK, BCL11B, KIF1A, CYP4V2, CTSC, MT-CO1, GRIA4, CDK13, TBL1XR1, FXN, TOR1A, SCO2, KCNA5, MYH3, GAA, GRIA3, WDR45, PRKCG, ATP7A, EBP, MYBPC3, ST3GAL5, SIN3A, MYH7, DNAH11, KMT2D, KCNB1, ARID1B, VCP, KIF7, SMN1, TAOK1, TLK2, SPTBN1, ABCC9, OGT, PIK3CD, KLHL7, MITF, CIAO3, KMT2E, TMCO1, CSNK2B, UNC80, LMNA, TTC19, KMT2C, OCA2, SGCE, PIGA, CBL
